Source: Rummagene, which extracts columns of genes from supplementary tables. Genes are given as human symbols even where the study used another organism, and not in the table's order.

Genes (32): FCER2 FCER1A CD19 HESX1 PLAC8 EBI3 DEFA4 GPAA1 HK3 LAMP1 HLA-DOA CEACAM4 IFI44L PER1 IFI27 KCNJ2 PI3 CD8A CEACAM1 CD163 SMARCD3 LAX1 HLA-DRB1 CIITA JUP CD5 LY86 CTSB ICAM1 BATF HLA-DQA1 PLA2G7
Column: 12879_2026_13761_MOESM1_ESM.docx-0-Biomarker_mRNA

Paper: PMC13548642
